Paper: PMC11101872 (part 2 of 5)
Source: Rummagene, which extracts columns of genes from supplementary tables. Genes are given as human symbols even where the study used another organism, and not in the table's order.

Column: mmc1.xlsx-scRNAseq_DEA_annotation-Unnamed_30
Genes (281): A2M, ABCA1, ABCA6, ABCB1, ABCC3, ABCC9, ACADVL, ACTA2, ACTB, ACTN1, ADAMTS1, ADAMTSL2, ADCY3, ADGRF5, ADGRV1, ADH1B, AEBP1, AHNAK, AKR1B1, ALAS1, ALDH1A1, ALDH3A2, AMOTL2, ANGPT1, APOD, ARHGEF17, ARRDC3, AS3MT, ASPH, ASPN, ATF3, ATP2B4, ATRNL1, BGN, C11orf96, C1QC, C1R, C1S, C1orf198, C3, C7, CALD1, CCL2, CCN1, CCN2, CCN3, CD14, CD163, CD46, CD55, CD74, CDH11, CDH2, CEBPD, CFH, CHGB, CIMIP2B, CLIC4, CLU, CNN2, COBLL1, COL12A1, COL1A1, COL1A2, COL3A1, COL4A1, COL4A2, COL4A4, COL6A1, COL6A2, COL6A3, COLEC11, CPE, CREM, CRIM1, CRISPLD2, CSF1, CSF1R, CSRP1, CTSA, CTSB, CXCL12, CXCR4, CYP11B1, CYP11B2, CYP17A1, CYP21A2, DAB2, DACT1, DCN, DDX5, DEPP1, DHCR24, DKK3, DLG5, DLK1, DNER, ECE1, ECM1, EDNRB, EFEMP1, EGR1, EMILIN1, ENDOD1, ENG, EPAS1, EPHX1, ERN1, FADS2, FBLN1, FBLN5, FDX1, FDXR, FLNA, FMO2, FN1, FOS, FOSB, FOSL2, FSTL1, FXYD6, GEM, GGT5, GJA1, GNS, GPC3, GPX3, GRAMD1B, GSTA4, HDHD3, HGF, HHIP, HSD3B2, ID3, IFITM10, IFITM2, IFITM3, IGFBP2, IGFBP4, IGFBP5, IGFBP6, IGFBP7, INMT, ITGA1, ITGA8, ITGB1, JUN, KDM5D, KLF9, LAMA2, LAMB1, LAMC1, LAMC3, LGMN, LHFPL6, LIFR, LONRF2, LPAR1, LRP1, LRRC32, LSP1, LTBP4, LUM, LYVE1, MATN2, MCOLN3, MEST, MFGE8, MGP, MGST1, MLXIPL, MMP2, MRC1, MRC2, MS4A6A, MS4A7, MSI2, MXRA8, MYLK, NEURL1B, NFASC, NGFR, NID1, NID2, NLK, NPY1R, NR2F1, NR2F2, NR5A1, NRCAM, NRP1, OLFML3, OSMR, PALLD, PARM1, PCDH18, PDGFRA, PDGFRB, PEG3, PHF10, PILRB, PLA2G4A, PLAGL1, PLBD2, PLCXD3, PLPP1, PON2, PRELP, PRPS2, PRSS23, PTGIR, PTH1R, PTPRS, PXDN, QPCT, RAPGEF5, RAPH1, RBMS3, RIPOR3, RXFP1, S1PR3, SAMHD1, SAT1, SCARB1, SCD, SCPEP1, SEMA3B, SERPINA5, SERPINE1, SERPING1, SERPINH1, SETBP1, SGK1, SLC16A9, SLC23A2, SLC25A37, SLC37A2, SLC47A1, SLIT3, SMTN, SNTB1, SOAT1, SPARC, SPARCL1, SPON1, SPON2, SPRY1, SPRY2, SPRY4, SREBF1, SRPX2, ST3GAL5, STAB1, STAR, STEAP4, SVEP1, TAGLN, TBC1D4, TCF21, TGFBR2, THBS1, THBS2, TIMP1, TIMP2, TIMP3, TINAGL1, TM4SF1, TM7SF2, TMTC1, TNXB, TOB1, TPM1, TPM4, TPP1, UACA, UGCG, USP48, VIM, WHRN, ZFP36, ZNF117

Column: mmc1.xlsx-scRNAseq_DEA_annotation-Unnamed_35
Genes (273): A2M, ABCA1, ABCB1, ABCC3, ACADVL, ACTA2, ACTB, ACTN1, ACTN4, ADAMTS1, ADAMTS4, ADGRF5, ADGRV1, ADIRF, AEBP1, AKR1B1, ALAS1, ALDH3A2, AOX1, APOE, ARHGEF17, ARHGEF25, ARRDC3, AS3MT, ATF3, ATRNL1, BCAM, BGN, C11orf96, C1QB, C1QC, C1orf198, C3, CALD1, CAV1, CAVIN1, CCDC102B, CCN1, CCN2, CCN3, CD14, CD163, CD248, CD36, CD55, CD68, CD74, CDH2, CHGB, CIMIP2B, CLIC4, CLU, CNN1, COL12A1, COL18A1, COL1A1, COL1A2, COL3A1, COL4A1, COL4A2, COL5A1, COL5A2, COL5A3, COL6A1, COL6A2, COL6A3, COXFA4L2, CPE, CRIM1, CRIP1, CRISPLD2, CRYAB, CSF1R, CSPG4, CSRP1, CTSA, CTSB, CTSD, CXCR4, CYB5B, CYBB, CYP11B1, CYP17A1, CYP21A2, DAB2, DES, DHCR24, DLC1, DLG5, DLK1, DNER, DSTN, EGR1, EHBP1L1, EHD2, ELN, EMILIN1, ENPEP, EPAS1, EPHX1, FADS2, FCGRT, FDX1, FDXR, FHL5, FILIP1L, FLNA, FN1, FOS, FRY, FRZB, FTH1, GASK1B, GEM, GJA1, GJA4, GJC1, GNS, GRAMD1B, GSN, GSTA4, HDHD3, HES4, HEYL, HSD3B2, HSPB1, HSPD1, ID3, ID4, IFITM10, IGFBP2, IGFBP4, IGFBP5, IGFBP7, INF2, IRAG1, ISYNA1, ITGA1, ITGA11, ITGA7, ITGA8, ITGB1, JAG1, JUN, KANK2, KLF2, LAMA4, LAMA5, LAMC1, LAMC3, LGALS1, LHFPL6, LMNA, LMOD1, LONRF2, LRRC32, LSP1, LYVE1, MAP1B, MAP3K5, MCAM, MCOLN3, MFGE8, MGP, MICAL2, MLXIPL, MRC1, MS4A6A, MS4A7, MYH11, MYH9, MYL9, MYLK, MYO1B, NES, NFASC, NID1, NID2, NLK, NOTCH3, NR2F2, NR4A1, NR5A1, NRCAM, NRP1, NTRK3, PALLD, PALM2AKAP2, PCDH1, PCDH18, PDE5A, PDGFA, PDGFRB, PDLIM7, PEBP1, PEG10, PEG3, PHF10, PHLDB1, PLAGL1, PLBD2, PLN, PON2, PPP1R12A, PPP1R12B, PRKG1, PRSS23, PSAP, PTH1R, PTP4A3, QPCT, RAPGEF5, RBPMS, RCAN2, RERGL, RGS5, RHOB, RORA, S1PR3, SAT1, SCARB1, SCPEP1, SELENOP, SELENOW, SERPINA5, SERPINE1, SERPINH1, SGK1, SLC16A9, SLC23A2, SLC37A2, SLC38A2, SLC47A1, SLIT3, SMTN, SOAT1, SOD3, SORBS1, SPARC, SPARCL1, SREBF1, ST3GAL5, STAB1, STAR, STEAP4, SYNE1, SYNPO2, TAGLN, TBC1D4, TBX2, TBX3, TGFB3, THBS1, THBS2, THY1, TIMP1, TIMP3, TINAGL1, TM4SF1, TM7SF2, TNC, TNS1, TOB1, TPM1, TPM2, TPM4, TPP1, UACA, UGCG, VCL, VIM, WHRN, WTIP

Column: mmc1.xlsx-scRNAseq_DEA_annotation-Unnamed_40
Genes (409): AACS, ABCA1, ABCB1, ABCC3, ACAA2, ACACB, ACO1, ACO2, ACSL1, ACSL5, ADGRV1, ADH1B, ADIPOQ, ADIRF, AGPAT2, AGT, AIFM2, AKAP1, AKAP12, AKAP9, AKR1B1, AKR1C2, AKT2, ALAS1, ALDH1L1, ALDH2, ALDH5A1, ANGPTL4, ANXA1, ANXA2, ANXA6, AOX1, APMAP, APOD, APOE, APOL6, APP, AQP7, ARGLU1, ARRDC3, AS3MT, ASAH1, ASPNAT, ATP5F1B, ATP5F1E, ATRNL1, AURKAIP1, AVPR1A, AZGP1, B2M, BAG1, BMP1, BNIP3L, BST2, C1QA, C1QB, C1QC, C3, CAT, CAV1, CAV2, CCDC3, CCN3, CCNL2, CD14, CD163, CD36, CD46, CD55, CD68, CD74, CD9, CDH2, CDKN2C, CDO1, CEBPA, CES1, CFD, CHCHD10, CHCHD3, CHP1, CIDEA, CIDEC, CIMIP2B, CKB, CKMT2, CLMP, CLSTN3, CLU, CNN3, COL4A1, COL4A2, COL5A3, COX14, COX4I1, COX6A1, COX7A1, COX7A2, COX7C, COX8A, COXFA4, CREM, CRLS1, CRYAB, CSF1R, CTNNAL1, CTSA, CTSB, CTSD, CXCR4, CYB5A, CYB5B, CYBB, CYC1, CYP11A1, CYP11B1, CYP17A1, CYP21A2, DAB2, DBI, DCXR, DDT, DDX17, DDX5, DECR1, DENND2B, DGAT2, DHCR24, DHRS3, DLD, DLG5, DLK1, DNER, DST, DUSP4, EBF1, ECE1, ECH1, ECHDC1, ECHS1, EEF2, EIF4EBP2, EMC3, EPHX1, ERN1, ETFB, ETFDH, EZR, FABP4, FABP5, FADS2, FAH, FAM89A, FASN, FBXW5, FDX1, FDXR, FNDC4, FOSL2, FURIN, FZD4, G0S2, GASK1B, GBE1, GGA2, GHR, GJA1, GLUL, GLYCTK, GNG11, GNS, GOLM1, GPAM, GPD1, GPX3, GPX4, GRAMD1B, GRINA, GRK3, GRN, GSN, GSTA4, GYG2, H2AJ, HACD2, HADH, HADHA, HDHD3, HEBP2, HK2, HNRNPA2B1, HSD3B2, HSPB6, IFI30, IFITM10, IKBKB, ISOC1, ITGA1, ITGA7, ITGA9, ITPK1, KANK1, KCNIP2, KCTD3, KDM5D, LAMA4, LAMB2, LAMC1, LDHB, LENG8, LGALS1, LGALS12, LGALS3, LGMN, LIPE, LONRF2, LPL, LSP1, LTBP3, LUC7L3, LYVE1, MAOA, MAP3K5, MAT2A, MCAM, MCL1, MCOLN3, ME1, MEIS1, MGLL, MGST1, MICOS10, MKNK2, MMD, MME, MOCS1, MRAS, MRC1, MS4A6A, MS4A7, MSI2, MT-ATP6, MT-CO2, MT-CO3, MT-CYB, MT-ND1, MT-ND2, MT-ND3, MT-ND4, MT-ND4L, MT-ND5, MT-ND6, MT1X, MTARC1, MTURN, MYO1C, NDUFA8, NDUFAB1, NDUFB10, NDUFB5, NDUFB7, NDUFB9, NDUFS4, NDUFS7, NFIX, NLK, NMB, NPC2, NR4A1, NR4A2, NR5A1, NRCAM, NTRK2, OGA, PAPSS2, PCK1, PDE3B, PDE4D, PDHA1, PDK4, PDXK, PECR, PEG10, PEG3, PEX19, PFDN2, PFKFB3, PGD, PGM1, PHF10, PHGDH, PHLDB2, PILRB, PLAAT3, PLAGL1, PLBD2, PLD3, PLIN1, PLIN4, PLIN5, PLTP, PLXNB2, PNPLA2, PON2, PPARG, PPARGC1A, PPP1R1A, PPP2R1B, PPP2R5A, PRDX6, PRKAR2B, PRXL2A, PSAP, PTPRF, PTPRS, PXMP2, PYGL, PYGM, QDPR, QPCT, RBP4, RDH5, RETSAT, RGN, RHOBTB3, RHOQ, RNASE1, RORA, RTN3, RTN4, S100A1, S100B, SCARB1, SCD, SCRN2, SDC3, SDHB, SELENBP1, SEMA6A, SEPTIN11, SEPTIN4, SERINC5, SERPINA5, SERPINF1, SGK1, SGK2, SH3GLB1, SIK2, SLC16A7, SLC16A9, SLC19A3, SLC23A2, SLC25A1, SLC25A33, SLC25A37, SLC2A4, SLC35F5, SLC37A2, SLC47A1, SLCO2B1, SNTB1, SOAT1, SOD2, SORBS2, SORT1, SPSB3, SRGN, ST3GAL5, STAB1, STAR, STBD1, STS, SUCLG1, SULT2A1, TBC1D4, TBX3, THRSP, TIMP1, TIMP4, TM7SF2, TMBIM1, TNFAIP2, TPP1, TRARG1, TSKU, TSPAN3, TUSC3, TXNIP, UCP1, UCP2, UGCG, UQCR10, UQCR11, UQCRB, UQCRC1, UQCRC2, UQCRQ, USP48, VEGFB, VIM, VKORC1L1, VSIG4, VSTM4, VTI1B, WHRN, WSB1, YBX1, YWHAG, ZEB2

Column: mmc1.xlsx-scRNAseq_DEA_annotation-Unnamed_45
Genes (484): A2M, ABCA8, ABCB1, ABCC3, ACADVL, ADA2, ADAM28, ADAMTS1, ADAMTS2, ADAP2, ADGRV1, ADORA3, ADPGK, AEBP1, AIF1, AKR1B1, ALAS1, ALDH3A2, ALOX5, ALOX5AP, AOX1, AP1B1, AP2A2, APLP2, APP, ARHGAP4, ARHGEF10L, ARRB2, AS3MT, ASAH1, ASPH, ATOSA, ATP2B4, ATP8B4, ATRNL1, AVPR1A, AXL, B2M, BEX3, BGN, BLVRB, BMP1, BMP2K, BRI3, BTG2, C11orf96, C1QA, C1QB, C1QC, C1R, C1S, C1orf162, C2, C2CD2, C3AR1, C5AR1, C7, CALD1, CAPN2, CCDC88A, CCN1, CCN2, CCN3, CCNL2, CD14, CD163, CD209, CD300A, CD4, CD46, CD53, CD55, CD68, CD74, CD83, CD9, CD93, CDH2, CEBPB, CEBPD, CFD, CHGB, CHST15, CIITA, CIMAP1B, CIMIP2B, CLEC7A, CLU, CMKLR1, CNN3, CNPY3, COBLL1, COL15A1, COL18A1, COL1A1, COL1A2, COL3A1, COL4A1, COL4A2, COL6A1, COL6A2, COLEC12, COLGALT1, CPE, CPM, CPVL, CREG1, CSF1R, CSF2RA, CSF3R, CST3, CTNNAL1, CTSB, CTSC, CTSH, CTSL, CTSS, CTSZ, CTTN, CXCL12, CXCL16, CYB5B, CYBA, CYBB, CYFIP1, CYP11A1, CYP11B1, CYP11B2, CYP17A1, CYP21A2, CYP51A1, CYTH4, DAB2, DAPK1, DCN, DDIT4, DDX5, DENND2B, DENND3, DHCR24, DISC1, DKK3, DLG5, DLK1, DMXL2, DNER, DOCK2, DOCK4, DPYD, DSE, ECE1, ECHDC2, EHBP1L1, EMILIN2, ENTPD1, EPB41L2, EPHX1, EPSTI1, ERN1, ETS2, F13A1, FABP4, FADS1, FADS2, FBLN1, FBLN5, FCER1G, FCGBP, FCGR2A, FCGR2B, FCGR3A, FCGRT, FCHO2, FDX1, FDXR, FGD2, FGL2, FMN1, FOLR2, FOS, FOSL2, FPR3, FSTL1, FTH1, FTL, FUCA1, G0S2, GAA, GASK1B, GJA1, GLIPR1, GLUL, GNB4, GOLM1, GPNMB, GPR183, GPR34, GRAMD1B, GRN, GSTA1, GSTA4, HAVCR2, HBEGF, HCK, HCLS1, HDHD3, HERPUD1, HK3, HMOX1, HSD3B2, HSPA6, HSPB6, HSPD1, HSPE1, HSPG2, HTRA1, IER3, IFI30, IFI44, IFI44L, IFITM10, IFNGR1, IFNGR2, IGFBP5, IGFBP7, IL10RA, IL13RA1, IL18, IRAK3, IRF8, ITGA1, ITGAM, ITGB2, ITM2C, ITPR2, IVNS1ABP, JDP2, JUNB, KCNK3, KCTD12, KCTD3, LAIR1, LAMB2, LAMP1, LAP3, LAPTM5, LGALS9, LGMN, LHFPL2, LILRB2, LILRB5, LIPA, LITAF, LONRF2, LPAR6, LRP1, LRRC25, LSP1, LTBP3, LTBP4, LUC7L3, LYVE1, LYZ, MAF, MAFB, MAN1A1, MAN2B1, MARCKS, MARCO, MAST4, MAT2A, MCL1, MCOLN3, MEF2A, MEIS1, MERTK, METRNL, MFGE8, MFSD1, MGAT1, MGAT4A, MGP, MGST1, MICALL2, MKNK1, MLXIPL, MPEG1, MPP1, MRC1, MS4A4A, MS4A4E, MS4A6A, MS4A7, MSI2, MSR1, MT-ND3, MT2A, MXRA7, MYL9, NABP1, NAGK, NAMPT, NCF4, NCKAP1L, NDRG2, NDRG4, NEK6, NFKBID, NINJ1, NLK, NPC2, NPL, NR2F2, NR5A1, NRCAM, NRP1, OBSL1, OPTN, OS9, OTULINL, PAM, PARVG, PBX1, PDGFB, PDGFD, PEBP1, PEG10, PEG3, PFKFB3, PHF10, PICALM, PILRA, PILRB, PLAGL1, PLAUR, PLBD2, PLCB2, PLD3, PLEKHG5, PLEKHO1, PLEKHO2, PLTP, PLXDC2, PLXND1, PMP22, PON2, POR, PPFIBP1, PPT1, PRDX2, PRKAR2B, PRKG1, PRNP, PSAP, PTPRS, QKI, QPCT, RAB3IL1, RAP2B, RASSF4, RBBP7, RBP4, RCN3, RGL1, RGS1, RHBDF2, RHOBTB3, RIN2, RIN3, RNASE1, RNASE6, RNASET2, RNF130, RNF135, RNF149, RORA, RUNX1, S100A11, S100A9, SAMHD1, SAT1, SCAMP2, SCARB1, SCD, SCD5, SCN1B, SELENOP, SEMA3B, SEMA6A, SERPINA5, SESN1, SFMBT2, SGK1, SH2B3, SH3BP5, SH3TC1, SHMT1, SIGLEC1, SIGLEC8, SIRPA, SLC11A1, SLC12A7, SLC15A3, SLC16A3, SLC16A9, SLC1A3, SLC23A2, SLC25A37, SLC35F5, SLC38A2, SLC43A2, SLC47A1, SLC7A7, SLCO2B1, SMAP2, SNTB1, SNX6, SOAT1, SORBS2, SPARC, SPARCL1, SPI1, SPRED1, SPSB3, SPTBN1, SREBF1, SRGN, STAB1, STAR, STARD13, SYK, SYNE1, SYNE2, SYNGR2, TBC1D4, TBX3, TCN2, TGFBI, TGFBR1, THBD, THBS1, THEMIS2, TIMP3, TLR1, TLR2, TLR4, TM6SF1, TM7SF2, TMEM106A, TMEM176B, TMEM245, TMEM37, TMSB10, TMSB4X, TNFAIP2, TNFRSF1B, TNFRSF25, TNFSF13, TNS3, TNXB, TOB1, TPM2, TPP1, TREM2, TSPAN4, TTYH3, TUSC3, TYMP, TYROBP, UGCG, UNC93B1, VAMP8, VCAM1, VCAN, VMP1, VSIG4, VSIR, VSTM4, WHRN, WLS, ZEB2, ZFP36, ZFP36L1, ZYX

Column: mmc1.xlsx-scRNAseq_DEA_annotation-Unnamed_50
Genes (1027): A2M, AADAC, AAMDC, ABCA1, ABCA2, ABCA8, ABCB1, ABCC3, ABLIM1, ACADVL, ACAP1, ACAT1, ACSS2, ACTB, ADAM8, ADAMTS1, ADAMTSL1, ADCY7, ADGRE5, ADGRF5, ADGRV1, ADI1, AEBP1, AGAP2, AHDC1, AHNAK, AKAP13, AKAP7, AKNA, AKR1B1, ALAD, ALAS1, ALDH1A1, ALDH2, ALDH3A2, ALKAL2, ALOX5AP, ALPL, ANKRD13D, ANKRD44, ANO9, ANTXR1, ANXA1, ANXA11, ANXA5, ANXA6, AOAH, AOX1, AP2A1, APBB1IP, APLP2, APOBEC3D, APOBEC3G, APOBR, APOC1, APOD, APOE, APOL6, APP, ARAP2, ARF6, ARGLU1, ARHGAP15, ARHGAP25, ARHGAP26, ARHGAP30, ARHGAP4, ARHGAP45, ARHGAP9, ARHGDIB, ARHGEF1, ARHGEF40, ARL4C, ARRDC3, AS3MT, ASB4, ASH1L, ASPH, ATF3, ATM, ATN1, ATOSA, ATP11B, ATP1B3, ATP2A3, ATP6V0A2, ATP8A1, ATP8B2, ATRNL1, AVPR1A, AXL, B2M, BABAM2, BBLN, BBS2, BCL11B, BCL2, BCL2L2, BEX3, BGN, BICDL1, BIN2, BMP1, BPNT2, BPTF, BRI3, BSG, BST2, BTG1, BTG2, BTN3A1, BTN3A2, C11orf96, C1QA, C1QB, C1QC, C1R, C1S, C2CD2, C3, C7, CALD1, CALM2, CAMK1, CAMK2N1, CARD11, CARMIL2, CASK, CASP8, CAT, CBLB, CCDC88B, CCDC88C, CCL4, CCL5, CCN1, CCN2, CCN3, CCR5, CCSER2, CD14, CD151, CD163, CD2, CD247, CD276, CD300A, CD37, CD3D, CD3E, CD3G, CD44, CD46, CD47, CD48, CD5, CD52, CD53, CD55, CD6, CD63, CD68, CD69, CD7, CD74, CD8A, CD9, CD96, CD99, CDC42SE1, CDC42SE2, CDH2, CDK5RAP3, CEBPB, CEBPD, CELF2, CERS2, CFL1, CFLAR, CHCHD2, CHD2, CHD3, CHGB, CHPT1, CHST11, CHST12, CIMIP2B, CISH, CKB, CKLF, CLDN1, CLEC2B, CLEC2D, CLIC4, CLK1, CLPTM1, CLU, CMTM3, CNN2, CNN3, CNOT6L, CNTRL, COBLL1, COL15A1, COL18A1, COL1A1, COL1A2, COL3A1, COL4A1, COL4A2, COL6A1, COL6A2, COMT, CORO1A, CORO7, COX7A2L, COXFA4, CPE, CPEB4, CPED1, CRACR2A, CREBL2, CREG1, CREM, CRIP1, CRISPLD2, CRTAP, CSDC2, CSF1R, CSK, CSRP1, CST3, CST7, CTNNA1, CTNNAL1, CTNND1, CTSA, CTSB, CTSC, CTSD, CTSF, CTSH, CTSL, CTSW, CTSZ, CTTN, CXCL12, CXCR4, CXCR6, CYB561A3, CYB5B, CYB5R3, CYBA, CYBC1, CYBRD1, CYC1, CYFIP2, CYLD, CYP11A1, CYP11B1, CYP11B2, CYP17A1, CYP21A2, CYP51A1, CYSTM1, CYTH1, CYTH4, CYTIP, DAB2, DCN, DDB1, DDR2, DDX17, DEF6, DENND1C, DENND2B, DENND2D, DEPTOR, DEXI, DGKA, DHCR24, DHCR7, DIAPH1, DIDO1, DKK3, DLG5, DLK1, DNAJB4, DNER, DNM3, DOCK10, DOCK11, DOCK2, DOCK8, DPYD, DPYSL2, DST, DSTN, DTHD1, DUSP1, DUSP2, DYNLL2, EBP, ECE1, ECHS1, EEIG1, EGFL7, EGR1, EHBP1L1, EIF4E3, ELK4, EMB, EML4, EMP1, ENAH, ENG, ENPP2, ENTPD4, EOMES, EPAS1, EPB41L1, EPB41L3, EPHX1, EPHX2, ERGIC3, ETS1, ETV5, EVI2B, EVL, F13A1, FADS1, FADS2, FAM114A1, FAM193B, FARP1, FASLG, FBLN1, FBLN5, FBXW7, FCGRT, FCMR, FCRL6, FDX1, FDXR, FERMT3, FGD3, FGF12, FHL2, FLNA, FLNB, FLOT1, FMNL1, FMNL2, FN1, FNBP1, FNDC4, FOS, FOSB, FOSL2, FOXP1, FSTL1, FSTL3, FTH1, FTL, FUBP1, FXYD5, FYB1, FYN, G0S2, GASK1B, GATA6, GBE1, GBP5, GFI1, GIMAP2, GIMAP4, GIMAP7, GJA1, GLIPR1, GLUL, GMIP, GNG12, GNG2, GNLY, GNPTAB, GNPTG, GNS, GOLM1, GPC1, GPR171, GPR174, GPRIN3, GPSM3, GPX3, GPX4, GRAMD1B, GRAP2, GRHPR, GRINA, GRK2, GRN, GRPEL1, GSDMB, GSN, GSTA1, GSTA4, GZMA, GZMB, GZMH, GZMK, GZMM, H1-10, H1-2, H1-3, HADHB, HCLS1, HCST, HDHD3, HELB, HERPUD2, HMGCR, HOPX, HOXA5, HSD17B4, HSD3B2, HSP90AB1, HSPA1B, HSPB1, HSPB6, HSPD1, HSPE1, HSPG2, HTRA1, HYAL2, ICAM3, IDH1, IDS, IFI16, IFI27, IFI30, IFI6, IFITM10, IFITM3, IGFBP4, IGFBP5, IGFBP6, IGFBP7, IKZF1, IKZF3, IL10RA, IL16, IL1R1, IL2RB, IL2RG, IL32, IL7R, INHA, INMT, INPP4A, INPP5D, INSR, IRF1, IRF3, IRS2, ISCU, ISG20, ITGA1, ITGA2, ITGA4, ITGA9, ITGAD, ITGAL, ITGAV, ITGAX, ITGB2, ITGB7, ITK, ITM2A, ITM2C, ITPKB, JAK1, JAK3, JUN, JUNB, KAT2B, KCNA3, KCNAB2, KCNJ5, KCNK3, KCNQ1, KCTD12, KCTD3, KDM4C, KIAA1217, KIF13A, KIF16B, KLF12, KLF2, KLF6, KLHDC4, KLHDC8B, KLRC3, KLRC4, KLRD1, KLRG1, KLRK1, KMT2C, KMT2E, LAG3, LAMB1, LAMB2, LAPTM4A, LAPTM4B, LAPTM5, LASP1, LAT, LBH, LBR, LCK, LCP1, LCP2, LDLR, LENG8, LEPROTL1, LGALS3BP, LGMN, LIFR, LIMD2, LIME1, LITAF, LMNA, LNPEP, LONP1, LONRF2, LPCAT1, LPXN, LRBA, LRCH4, LRMDA, LRP1, LRRC32, LTB, LTB4R, LTBP3, LTBR, LUC7L3, LUM, LY9, LYVE1, MACF1, MAGED1, MAGED2, MAN1A1, MAP3K15, MAP3K5, MAP4K1, MAPK1, MAPK10, MAPK4, MAST4, MAT2A, MATK, MBNL1, MBOAT7, MCFD2, MCOLN1, MCOLN3, MDFIC, MDM4, ME1, MEIS1, MEIS2, MERTK, MEST, MFGE8, MGARP, MGAT4A, MGP, MGST1, MICAL1, MICALL2, MIMS2, MLEC, MLLT6, MLXIPL, MMP2, MOB3A, MOB4, MRAP, MRC1, MS4A6A, MS4A7, MSI2, MSL2, MSMO1, MSN, MT-ATP6, MT-CO2, MT-CO3, MT-CYB, MT-ND1, MT-ND2, MT-ND3, MT-ND4, MT-ND4L, MT-ND5, MT-ND6, MT2A, MTCL2, MXRA7, MYBL1, MYH9, MYL9, MYO1F, MYO1G, N4BP2L2, NABP1, NAP1L4, NBEAL2, NCKAP1, NCKAP1L, NCOR1, NCOR2, NDRG2, NDRG4, NDUFC2, NECAB3, NECTIN2, NFATC2, NFATC3, NFE2L1, NFIB, NFIC, NFKBIA, NHERF1, NHSL3, NIBAN2, NID1, NIN, NINJ1, NKG7, NLK, NLRC3, NLRC5, NLRP1, NPC2, NR1H4, NR2F1, NR2F2, NR4A1, NR4A2, NR4A3, NR5A1, NRCAM, NREP, NRK, NRP1, NRP2, NUP210, NUPR1, OAF, OBSCN, OBSL1, OFD1, OGA, OGT, ORMDL3, OXNAD1, OXR1, P2RY10, P3H2, PACSIN3, PAM, PAPSS2, PARP15, PARP8, PARVG, PATJ, PAXX, PBX1, PBX3, PCNX2, PCSK7, PDCD4, PDE7A, PDGFD, PDGFRA, PDK4, PDP1, PEBP1, PEG10, PEG3, PELO, PER1, PFKM, PFN1, PGGHG, PGM5, PGRMC1, PHACTR2, PHC2, PHF10, PIK3CD, PIK3R5, PIM1, PINK1, PIP4K2A, PITPNC1, PKM, PLAAT4, PLAGL1, PLBD2, PLCB2, PLCG1, PLD3, PLEKHA5, PLPP1, PLPP3, PLSCR4, PLTP, PLXDC1, PLXDC2, PLXNB2, PON2, POR, PPFIBP1, PPIF, PPP1R12A, PPP1R14A, PPP1R18, PPP2R5C, PPP3CC, PPP6R1, PRDM1, PRDX2, PRF1, PRKACA, PRKACB, PRKAR1A, PRKAR2B, PRKCB, PRKCD, PRKCH, PRKD2, PRKG1, PRLR, PROX1, PRPF38B, PSAP, PSD3, PSD4, PSMB10, PSMB9, PSTPIP1, PTGDR, PTGER2, PTGFRN, PTK2B, PTPN22, PTPN4, PTPN6, PTPN7, PTPRC, PTPRG, PTPRS, PYHIN1, QKI, QPCT, QPRT, RAB13, RAB18, RAB27A, RAB31, RABGAP1L, RAC2, RAP1GAP, RAPGEF4, RARRES2, RASA2, RASA3, RASAL3, RASGRP1, RASGRP2, RASSF1, RASSF5, RBBP7, RBL2, RBM33, RBM47, RBP1, RBPMS, RCSD1, RDX, RESF1, RGN, RGS1, RGS2, RGS5, RHBDD2, RHOB, RHOBTB3, RHOF, RHOH, RIMS2, RIPOR2, RMDN2, RNASE1, RNF128, RNF19A, RNF213, RNF44, RSRP1, RTN4, RUNX3, RWDD4, S100A4, S100PBP, SAMD3, SASH3, SAT1, SAT2, SBF1, SCARB1, SCCPDH, SCD, SCD5, SCML4, SCPEP1, SDC3, SDC4, SEC14L1, SEL1L3, SELENOP, SELPLG, SEMA3B, SEMA4D, SEMA6A, SEPTIN1, SEPTIN4, SEPTIN9, SERINC5, SERPINA5, SERPINB6, SERPING1, SERPINH1, SFI1, SFMBT2, SGCE, SGK1, SH2D1A, SH2D2A, SH3BGRL3, SH3BP1, SH3BP5, SIAH2, SIGIRR, SIGLEC11, SIL1, SIPA1, SKAP1, SLA, SLAMF6, SLC16A9, SLC20A1, SLC23A2, SLC25A37, SLC26A2, SLC29A1, SLC35F5, SLC37A2, SLC38A1, SLC38A2, SLC40A1, SLC47A1, SLCO2B1, SLFN12L, SLFN5, SMARCA1, SMARCA2, SMCHD1, SMIM14, SNCG, SNRNP200, SNTB1, SOAT1, SOCS1, SOD1, SORBS2, SORL1, SP100, SP110, SP140, SPARC, SPARCL1, SPN, SPOCK1, SPOCK2, SPRY1, SPTBN1, SPTSSA, SQSTM1, SREBF1, SREBF2, SRGN, ST3GAL4, ST3GAL5, ST6GALNAC6, ST8SIA4, STAB1, STAR, STARD10, STAT4, STEAP4, STING1, STK10, STK17A, STK17B, STK39, STK4, SULT2A1, SUN2, SYNE1, SYNE2, SYNPO, SYNRG, SYTL1, SYTL2, SYTL3, TAGAP, TAGLN, TAP1, TAP2, TAPBP, TAX1BP3, TBC1D10C, TBC1D4, TBX21, TBX3, TC2N, TCEA3, TCEAL4, TCEAL9, TCN2, THBS1, THEMIS, TIGIT, TIMM13, TIMP1, TIMP2, TIMP3, TKFC, TM7SF2, TMC6, TMC8, TMEM245, TMSB10, TMSB4X, TMT1A, TNFAIP2, TNFAIP3, TNIK, TNK2, TNS1, TNS2, TNS3, TNXB, TOB1, TPD52L1, TPM1, TPM2, TPP1, TRABD, TRAF1, TRAF3IP3, TRAF5, TRAT1, TRIM22, TRPV2, TSC22D3, TSC22D4, TSHZ2, TSPAN3, TSPAN7, TTC13, TUBA4A, TUSC3, TUT7, TXNDC5, TXNIP, TXNRD1, UACA, UBASH3A, UBB, UBXN6, UCP2, UGCG, UNC13D, USP20, USP25, USP34, USP53, VASH1, VAT1, VCAM1, VCAN, VEGFA, VEPH1, VPS13B, VPS13C, VSIG4, VSTM4, VTN, VWA5B2, WHRN, WIPF1, WLS, WNK1, ZAP70, ZC3HAV1, ZFP36L2, ZFYVE28, ZNF117, ZNF275, ZNF331, ZNF683, ZRANB1, ZYX

Column: mmc1.xlsx-scRNAseq_DEA_annotation-Unnamed_55
Genes (603): A2M, AADAC, ABCA1, ABCA8, ABCB1, ABCC3, ABLIM1, ACAD11, ACADVL, ACAT1, ACSS2, ACTB, ACTG1, ACTN4, ADA2, ADAMTS1, ADGRV1, AKAP7, AKR1B1, ALAD, ALAS1, ALDH1A1, ALDH2, ALDH3A2, AMFR, AMPD1, ANKHD1, ANTXR1, ANXA2, ANXA5, AOX1, AP2A1, APLP2, APOC1, APOE, APP, ARAP1, ARGLU1, ARHGEF40, ARRDC3, AS3MT, ASPH, ASS1, ATF3, ATN1, ATP1B3, ATP2A3, ATP2B4, ATRNL1, AVPR1A, BBLN, BCL2L2, BEX3, BGN, BHLHE40, BIN1, BMP1, BRI3, BSG, BST2, BTF3L4, BTG2, C11orf96, C1QA, C1QB, C1QC, C1R, C1S, C2CD2, C3, C7, CALD1, CALM2, CAMK1, CAPN2, CAT, CCN1, CCN2, CCN3, CCND3, CCNL2, CCR2, CD14, CD163, CD27, CD38, CD46, CD55, CD68, CD79A, CD9, CDH2, CEBPB, CEBPD, CERS2, CHCHD2, CHGB, CHPT1, CHST15, CIMIP2B, CIRBP, CLDN1, CLK1, CLPTM1, CLPTM1L, CLU, CNN3, COBLL1, COL15A1, COL18A1, COL1A1, COL1A2, COL3A1, COL4A1, COL4A2, COL6A1, COL6A2, COMT, COX7A2L, CPE, CREG1, CRELD2, CREM, CRISPLD2, CRTAP, CSF1R, CSRP1, CST3, CTNNA1, CTNNAL1, CTNND1, CTSA, CTSB, CTSD, CTSF, CTTN, CYB561A3, CYB5B, CYB5R3, CYBA, CYBB, CYBRD1, CYC1, CYP11A1, CYP11B1, CYP17A1, CYP21A2, CYP51A1, CYTIP, DAB2, DCN, DDB1, DDIT4, DDX17, DDX5, DECR1, DENND2B, DERL3, DGAT1, DHCR24, DHCR7, DKK3, DLG5, DLK1, DNAJB9, DNER, DNM2, DPEP1, DST, DSTN, DUSP1, DYNLL2, DYNLRB1, EAF2, EBP, ECE1, ECH1, ECHDC2, EDEM1, EGFL7, EGR1, ELL2, ELOVL5, ENG, EPAS1, EPB41L1, EPHX1, EPHX2, ERLEC1, EVI2B, F13A1, FADS1, FADS2, FBLN1, FBLN5, FBXO9, FBXW7, FCGRT, FCRL5, FDX1, FDXR, FGF12, FGL2, FHL2, FIS1, FKBP11, FLOT1, FN1, FOS, FOSB, FOSL2, FSTL1, FTH1, FTL, G0S2, GASK1B, GATA6, GATD1, GGA2, GJA1, GLCCI1, GLUL, GNPTG, GNS, GOLM1, GPATCH2L, GPC1, GPCPD1, GPX3, GPX4, GRAMD1B, GRHPR, GRINA, GRN, GSN, GSTA1, GSTA4, GSTK1, H1-10, HADHA, HDHD3, HERPUD1, HEXA, HMBOX1, HMGCR, HNRNPA2B1, HSD17B4, HSD3B2, HSH2D, HSP90AB1, HSP90B1, HSPA13, HSPA1B, HSPB1, HSPB6, HSPD1, HSPE1, HSPG2, IDH1, IER2, IFI27, IFI30, IFI6, IFITM10, IFITM3, IGFBP4, IGFBP5, IGFBP6, IGFBP7, IKBKB, IL1R1, IMMT, INMT, IRF4, IRS2, ISG20, ITFG1, ITGA1, ITGA2, ITGA9, ITGAV, ITM2B, ITM2C, ITPR2, JCHAIN, JSRP1, JUN, JUNB, JUND, KCNA3, KCNJ5, KCNK3, KCNQ1, KCTD3, KDM5D, KIF1B, LAMB2, LAMP1, LAX1, LDLR, LENG8, LGALS3BP, LGMN, LIFR, LMBR1, LMNA, LONRF2, LPP, LRP1, LSP1, LTBP3, LTBP4, LUC7L3, LUM, LY6E, LYVE1, MACF1, MAF, MANF, MAP3K5, MAPK4, MAPRE2, MAST4, MAT2A, MBD2, MBOAT7, MCFD2, MCOLN3, ME1, MED25, MEIS1, MERTK, MFGE8, MGP, MGST1, MGST3, MLXIPL, MMP2, MOB4, MPV17, MRC1, MS4A6A, MS4A7, MSI2, MSMO1, MT-ATP6, MT-CO2, MT-CO3, MT-CYB, MT-ND1, MT-ND2, MT-ND3, MT-ND4, MT-ND4L, MT-ND5, MT-ND6, MT2A, MTCH1, MTFR1L, MXRA7, MYDGF, MYL6, MYL9, MZB1, NAPA, NCOR2, NDFIP1, NDRG2, NDUFA10, NECAB3, NEK7, NFAT5, NFE2L1, NFIC, NFKBIA, NHSL3, NID1, NISCH, NLK, NPC1, NPDC1, NR2F2, NR4A1, NR4A2, NR5A1, NRCAM, NRP1, NUDC, NUMA1, NUPR1, OAF, OBSL1, PAM, PAPSS2, PBX1, PCCA, PDGFD, PDGFRA, PDK1, PDK4, PEBP1, PECAM1, PEG10, PEG3, PGM5, PGRMC1, PHACTR2, PHF10, PILRB, PIM2, PINK1, PLAGL1, PLBD2, PLCG2, PLD3, PLEKHA5, PLPP3, PLPP5, PLTP, PLXDC2, PLXNB2, PLXND1, PNISR, PNPLA2, POGZ, PON2, POR, PORCN, POU2AF1, PPFIBP1, PPIF, PRDM1, PRDX2, PRDX4, PRKACA, PRKAR1A, PRKAR2B, PRKG1, PSAP, PSD3, PTGDS, PTK2B, PTPRS, QKI, QPCT, RAB10, RAB14, RAC2, RARRES2, RBBP7, RBP1, RER1, RGN, RGS1, RGS2, RGS5, RHBDD2, RHOB, RHOBTB3, RHOC, RNASE1, RNH1, RORA, RRBP1, RTN4, S100A10, S100A6, SAMHD1, SARAF, SAT1, SAT2, SCARB1, SCCPDH, SCD, SCD5, SCPEP1, SDC1, SDC3, SEC11C, SEL1L, SEL1L3, SELENOP, SEMA3B, SEMA6A, SEPTIN4, SERINC1, SERINC5, SERPINA5, SERPINB6, SERPING1, SERPINH1, SGK1, SGSH, SH3BP5, SIN3B, SLAMF7, SLC16A9, SLC23A2, SLC25A37, SLC26A2, SLC29A1, SLC35F5, SLC37A2, SLC40A1, SLC47A1, SLCO2B1, SNCG, SNTB1, SOAT1, SOD1, SORBS2, SPAG4, SPARC, SPARCL1, SPCS1, SPG7, SPSB3, SPTAN1, SPTBN1, SPTSSA, SQSTM1, SREBF1, SREBF2, SRSF5, SSR4, ST3GAL4, ST3GAL5, ST6GAL1, STAB1, STAR, STOM, SUGP2, SULT2A1, SYNE1, SYTL1, TAGLN, TAX1BP1, TAX1BP3, TBC1D4, TBC1D9B, TBX3, TENT5C, TGFBR2, TGOLN2, THBS1, TIMP1, TIMP2, TIMP3, TKFC, TM7SF2, TMEM245, TMEM50A, TMSB4X, TMT1A, TNFAIP2, TNFRSF1A, TNS1, TNS2, TNXB, TOB1, TOMM7, TP53INP1, TPD52L1, TPM1, TPM2, TPP1, TSC22D3, TSPAN3, TSPO, TSPYL2, TTLL3, TUSC3, TXNDC11, TXNDC5, TXNRD1, UACA, UBE2J1, UBR4, UGCG, UQCR10, USP48, USP53, VASH1, VAT1, VCAM1, VCAN, VEGFA, VIM, VMP1, VPS13B, VSIG4, VSTM4, WHRN, WSB1, XBP1, ZBP1, ZBTB16, ZEB2, ZFP36, ZFP36L1, ZNF117, ZNF655, ZNF83

Column: mmc1.xlsx-scRNAseq_DEA_annotation-Unnamed_60
Genes (397): ABCA1, ABCB1, ABCC3, ABTB1, ACADVL, ACSL1, ACTB, ADA2, ADAM8, ADGRE2, ADGRE3, ADGRE5, ADGRG3, AGTPBP1, AIF1, AKNA, AKR1B1, ALOX5, ALOX5AP, ANKRD13D, ANKRD44, ANPEP, AOAH, APAF1, APBB1IP, APOBEC3A, APOBR, APOE, APP, AQP9, ARAP1, ARHGAP15, ARHGAP25, ARHGAP26, ARHGAP30, ARHGAP45, ARHGAP9, ARHGDIB, ARHGEF1, ARPC1B, ARRB2, ASPH, ASXL1, ATG16L2, ATN1, ATP2B4, ATP6V1B2, ATRNL1, B2M, BACH1, BASP1, BCL2A1, BCL6, BEST1, BIN1, BIN2, BRI3, BTG2, C5AR1, C5AR2, C9orf72, CASP4, CCDC88B, CD300A, CD300E, CD37, CD53, CD55, CD63, CDA, CDC42EP2, CDC42SE1, CDH2, CEACAM3, CEBPB, CEBPD, CELF2, CFLAR, CFP, CHST15, CIMAP1B, CIMIP2B, CIRBP, CKLF, CLEC12A, CLEC4E, CLEC7A, CLU, CNN2, CNN3, CNPY3, COL6A1, CORO1A, COTL1, CPPED1, CPVL, CR1, CREB5, CSF2RA, CSF2RB, CSF3R, CSTA, CTNNAL1, CTSS, CXCL8, CXCR1, CXCR2, CYB5B, CYBA, CYBB, CYP11B1, CYP17A1, CYP21A2, CYTH4, CYTIP, DAB2, DDX17, DDX5, DENND2B, DENND3, DHCR24, DLG5, DLK1, DMXL2, DOCK11, DOCK2, DOCK5, DOCK8, DPYD, DST, DUSP1, DYSF, EFHD2, EHBP1L1, EID1, EIF4E3, EMILIN2, EPHX1, EVI2B, FBXL5, FCAR, FCER1G, FCGR2A, FCGR3A, FCGR3B, FDX1, FFAR2, FGD3, FGL2, FGR, FMNL1, FOS, FPR1, FPR2, FTH1, FTL, FYB1, G0S2, GBP1, GBP2, GCA, GIMAP4, GJA1, GLIPR1, GLT1D1, GLUL, GMIP, GNPTG, GPSM3, GSTA4, H2BC21, H3-3A, HAL, HCK, HCLS1, HK3, HSPA1A, HSPA6, HSPB6, HSPD1, IER2, IFI30, IFI44, IFIT2, IFIT3, IFITM2, IFNGR2, IFRD1, IGF2R, IL17RA, IL1B, IL1R2, IL1RN, IRAK3, IRF1, ISG15, ITGA1, ITGA9, ITGAX, ITGB2, IVNS1ABP, JAK2, JAML, JMJD1C, JUN, JUNB, KCNJ15, KCTD12, KDM6B, KLF2, LAMB2, LAMTOR4, LAPTM5, LCP1, LILRA2, LILRA5, LILRB2, LIMD2, LIMK2, LITAF, LMNA, LRRC25, LRRK2, LSP1, LST1, LTBP3, LUC7L3, LYN, LYST, LYZ, MBOAT7, MCL1, MCTP2, MEFV, MEGF9, METRNL, MGAM, MME, MNDA, MOB3A, MPEG1, MS4A6A, MSI2, MX1, MX2, MXD1, MXRA7, MYD88, MYO1F, NABP1, NAMPT, NBEAL2, NCF2, NCF4, NDE1, NEK6, NFIL3, NFKBIZ, NIBAN1, NLK, NLRP1, NLRP3, NOTCH1, NR5A1, OAS3, OAZ1, OGFRL1, OSM, PADI4, PAM, PARP14, PARVG, PECAM1, PEG3, PFKFB3, PGM5, PHACTR1, PHF10, PICALM, PIK3CD, PILRA, PILRB, PLAUR, PLBD1, PLBD2, PLCB2, PLEK, PLEKHO1, PPP1R18, PRAM1, PRDX2, PRKG1, PRMT2IP, PROK2, PSMB10, PTGS2, PTK2B, PTPN6, PTPRE, PTPRS, PYGL, R3HDM4, RAC2, RASSF2, RELT, RESF1, RGS2, RHOBTB3, RIPOR2, RNF130, RNF149, RORA, S100A11, S100A12, S100A4, S100A6, S100A8, S100A9, SAMHD1, SAT1, SCARB1, SCO2, SEC14L1, SELL, SERPINA1, SERPINA5, SH3BGRL3, SIGLEC5, SLA, SLC11A1, SLC16A3, SLC23A2, SLC25A37, SLC2A3, SLC43A2, SLC47A1, SLC7A7, SMAP2, SMCHD1, SOCS3, SOD2, SORL1, SPARC, SPI1, SPTBN1, SQSTM1, SRGN, STAR, STK10, STK17B, STK4, STX11, STX3, STXBP2, TAGAP, TBX3, TCIRG1, THEMIS2, TKFC, TLR1, TLR2, TLR4, TMEM154, TMEM245, TMSB10, TMSB4X, TNFAIP2, TNFRSF1B, TNFSF10, TNFSF13B, TPD52L1, TPM2, TREM1, TRIM22, TSC22D3, TSHZ2, TTC3, TUT7, TXNIP, TYMP, TYROBP, UBXN11, USP15, USP32, VASP, VCAN, VMP1, VNN2, VSIR, WARS1, WAS, WHRN, WIPF1, YPEL3, ZDHHC18, ZFP36, ZYX
